Paper: PMC9059365
Gene lists read by software from the paper's tables and supplementary files (Rummagene). Names were converted to human gene symbols, whatever the organism studied; row order is not kept.

Column: 12890_2022_1945_MOESM1_ESM.docx-1-Gene_Symbol
Caption: microarray analysis were validated by RT-qPCR. The gene primers are listed in Additional file **1**  Additional file 1. Supplementary Figure 1. LncRNA-mRNA expression network. Supplementary Table 1. Primers used for real time-polymerase quantitative chain reaction. Supplementary Table 2. Ten most up- and down-regulated mRNAs in patients with asthma compared to in normal controls. Supplementary Table 3. Ten most up- and down-regulated lncRNAs in patients with asthma compared to in normal controls
Genes (20): ATP8B2, CCR4, CCR7, CD69, CXCL8, DUSP1, EMD, FOS, G0S2, HBA1, HBA2, IFIT1, IGLL5, IL1B, JUN, NAMPT, RGS1, RPL27, S1PR1, SYNGAP1

Column: 12890_2022_Article_1945.nxml--Gene_symbol
Caption: The 519 mRNAs and **3**  Correlation between lncRNAs and core mRNAsCXCL8FOXO3JUNPIK3CAG0S2
Genes (20): CREB1, ENPP3, FOS, FOXO3, GNAI3, IFNG, IL6, JAK2, JUN, KRAS, NFKB1, NRAS, PIK3CA, PLA2G4A, PLCB1, PLCG1, PLD1, PRKACB, STAT1, TP53

Column: 12890_2022_Article_1945.nxml--mRNA
Caption: The 519 mRNAs and **3**  Correlation between lncRNAs and core mRNAsCXCL8FOXO3JUNPIK3CAG0S2
Genes (5): CXCL8, FOXO3, G0S2, JUN, PIK3CA
